Paper: PMC7091658
Gene lists read by software from the paper's tables and supplementary files (Rummagene). Names were converted to human gene symbols, whatever the organism studied; row order is not kept.

Column: 41436_2018_48_MOESM2_ESM.doc-0-Cytosolic_ARSs
Caption: We identified **1**  Supplementary Table S1
Genes (9): RARS1 VARS1 IARS1 AARS1 HARS1 YARS1 LARS1 KARS1 DARS1
